Source: Rummagene, which extracts columns of genes from supplementary tables. Genes are given as human symbols even where the study used another organism, and not in the table's order.

Genes (6): CTNNB1 CYP3A4 ESR1 HDAC1 MYC TP53
Column: pone.0331944.s002.xls-Sheet1-Gene

Genes (5): CTNNB1 ESR1 HDAC1 MYC TP53
Column: pone.0331944.s004.xlsx-Sheet1-Gene_Symbol

Paper: PMC12419657
